Source: Rummagene, which extracts columns of genes from supplementary tables. Genes are given as human symbols even where the study used another organism, and not in the table's order.

Genes (1175): PAICS PSMB8 KLF4 LMO7 MYLK ANLN TGFA GSTM3 CALD1 LRRC59 LPAR1 NCALD SNX29 GNAI3 COPS8 ERH LIMA1 WDR75 ADAM19 TUBB6 TMEM50A TIPARP PMM1 NT5E CD320 HMGB2 MYBL2 MYDGF ZNF281 RCAN1 RGS10 FAM114A1 PRPF4 KCNK2 HNRNPAB KCNQ5 PDIA4 TRIP13 BAG6 B2M RBBP8 NONO PCNA HERC4 SRSF6 CAMK2N1 SQOR ITGA6 KLF3 JUNB GUK1 UTP11 SMARCA4 SELENOW MAP1A TMED9 MB21D2 PCK2 BCAT1 GNAS PIMREG GTPBP4 OLFML1 CSE1L RPL18A HSPA8 ACTN1 MARCHF4 CCNB2 CNN2 CYC1 PROCR SDC2 SF3B3 NDRG1 PTDSS1 ZMAT3 BUB1B MANBA SH2D4A PRPF8 MYOF CITED2 MRPL42 EIF4G1 TPX2 ARL6IP1 LPCAT4 AURKB PTTG1IP CAT RPS27L PSMC3 SRP9 SSR3 APOBEC3C CD9 NCAPH GOLT1B EIF1 MRPS12 PPP5C BHLHE40 ILF2 BRI3 SYNE1 EPDR1 SPHK1 LRR1 RAB7B INSIG1 CD81 CTPS1 TAGLN GFM1 PPIC ID3 MSRB1 SRPX2 CPNE1 EIF4A2 ANGPT1 FGF2 PTMA SYNCRIP MBNL2 CCT6A PLA2G4A MYL12A RAC2 TXN AMIGO2 POLE3 ARHGAP29 HMGN2 CTH DOCK10 CTSB EWSR1 SLC25A1 FCGRT UBE2S ACAT2 SLC25A5 RRM1 RCN1 WARS1 GALE KCNE4 FKBP9 LAYN CYBRD1 LDHB RND3 PSMG1 DKK3 PPP1R3C PSMD12 PCOLCE SERPINE1 DRAM1 CDC42EP3 ALDH9A1 NRXN3 OXTR DIRAS3 MN1 SMARCC1 CENPF GLMP COPS3 ATP13A3 NR1D1 POLR3K NID1 PLS3 IGFBP4 SERF2 NT5DC2 ITGBL1 SSBP2 NQO2 S100A10 SMYD3 MKI67 CDCA3 GPS1 S100A13 SSR4 UGDH ITGB5 TIMP2 LSM3 TM4SF1 DSTN CDCA5 FASTKD4 PLOD2 NDUFV3 POLD3 H1-0 TMEM47 C1S WDR1 PTGIS FHL1 NT5C3B PSMD11 CD36 SRSF10 SNRNP40 TWIST2 CALCOCO1 SPOCK1 CHP1 SARS1 RPL37A CDCA8 CCT3 ATRAID TRIM22 STIP1 SND1 RRAS FOXM1 ITGA5 EIF2B3 WDR77 TMSB4X FSCN1 FHL2 PHACTR2 COL6A3 WDR76 MME DDX20 ARHGDIB MDK KRT14 PBX1 ERLIN2 MRPL3 DTYMK TXNIP NUP188 LTBP1 ZWINT SACK1D GFPT2 RPLP1 PSMD6 GREM2 SURF4 CCND3 WNT5A TGFB1 UBL5 EFNA5 RAB8B ASPH ADAMTS1 UAP1 UTP4 FBXO5 G0S2 AKAP12 ROMO1 B4GALT1 TIMM17A MCM4 SLC20A1 ETHE1 FABP3 LUM LHFPL6 SERP1 PARP1 YPEL5 IGFBP7 CD109 PRMT7 GRAMD2B PAM HLA-A CKAP2 EIF5 ARHGAP18 NTF3 DLD SRRT RNH1 LOXL2 SLC39A14 CD63 ACTR3 CRTAP HEBP1 DAP FKBP11 STK17A WDR46 CYLD NEIL3 TUFM C5orf15 LSM2 CALHM2 PLAUR NUP98 EFTUD2 PSAT1 CCNA2 ECT2 MAT2B DDX39A NOC2L MRPL13 CDKN1A ANKH COL6A1 DDAH2 OSR2 CBR1 VAMP5 MRPS7 APPL2 POSTN NBR1 EXOSC9 CISD2 PRDX1 GOLGB1 SMIM14 MAPRE1 CCND2 TIMM10 IGFBP3 PSMD3 CXCL12 RBBP7 SAE1 PODN RPL28 GTSE1 SLC2A1 CSRP2 TCP1 FNDC4 SMAP2 MAP2K3 ACTA2 DTWD1 TOMM22 PLK2 OSBPL3 TUBA1B HMGA1 SMIM10L1 LRRFIP1 VTA1 CLU KIFC1 FN1 TENT5A RAI14 ATP6V1B2 AXL PAPSS2 TES ATP5F1B CAPN2 PDCD4 CDCA7 MRPL58 SMAGP CNIH1 NUDT22 AVPI1 SHCBP1 SPARC SERPINB2 VSIR ATP6V0B HACD3 CAPG SRP68 NAP1L4 CISD3 BEX1 CDH2 NUP85 PSMA3 CA12 PKM HNRNPM NFIL3 MALT1 TNC RTN3 COTL1 VCAN KRT18 MFAP4 EDIL3 ARSJ NR4A2 RACGAP1 PFKP PRRX2 FANCD2 TECR FAM111A C1R MTHFD1 ST3GAL1 MARCKSL1 GABPB1 MASP1 DDIT4 PPIF PHTF2 DST BRIP1 RTRAF PFKM UBL3 FRMD6 CHCHD2 CCT2 MMP1 TIMP3 PDGFRA FMN2 RFC4 XRCC5 ATAD2 RIN2 BUB1 PCYOX1 TCOF1 GABBR2 HSPB7 ANXA4 CENPE PGLS CD151 TBX15 FBN2 STC1 VAT1L PI16 FOXP1 TCF19 DCN DHX15 BMERB1 SMIM20 CNN3 DOK5 DDX6 HNRNPH1 SLC7A11 ZDHHC3 SLC44A2 MFAP5 ENPP2 PFKFB3 MOK PFN2 MR1 MELK CCN1 MLPH CKS2 TTK SSR2 SDF2L1 LAMTOR2 AHNAK2 FGF1 TSC22D1 STT3A MGP ACTB HLA-B STMN1 NRP1 NOLC1 TEAD1 ACAN MALL ADRM1 ACADVL GNG12 EIF4EBP1 SMC2 ORC6 TSPO RFTN1 ASS1 KNL1 GLO1 RBBP4 LIG1 NUCKS1 LDOC1 PPT1 ORMDL1 DCBLD2 PDLIM7 LBH TK1 HERPUD1 BIRC5 SGCB MYBL1 IFI6 CDK2AP1 PABPC1 CKB CDC20 KPNB1 MAPKAPK3 ACTR2 FH PGM2 PFKL MBOAT7 SLC25A6 CHMP1B RECK UBE2V2 IFRD2 CENPW NETO2 SNRNP25 RAD51AP1 COLGALT1 SSX2IP SERPINE2 HOXB7 MRPL15 P4HB COG6 ZC2HC1A CHAC1 HDDC2 PUF60 PDLIM5 ERCC3 HNRNPDL NTN4 COL6A2 IMPDH2 C12orf57 TPM2 NDC80 IDH3B PORCN ILF3 RARG TAFA5 MTMR11 IMP4 WBP2 F2R HNRNPF CYTH3 PBK FBLN5 NOP16 PAK1IP1 SPP1 UBE2T TLN1 INTS13 SSRP1 BID PLK1 CALU TMPO EMP3 DDX23 MANF AMOTL2 PRPS2 TOP1 S100A6 ALG3 MAPK8 ADAMTS12 STK32B MIEN1 TUBB4B SRSF7 LRPAP1 CCT4 CAVIN1 POLR2C SEC13 PCGF5 GMPPB NUP93 SEPTIN9 SPON2 BAG2 CCT8 TOP2A ACTG2 LRRC2 PDLIM2 USP10 COL4A2 EBNA1BP2 COL12A1 ID2 PRPF31 CCDC50 CCDC80 GINS2 CST6 STRAP NUP35 PPP1R11 VCP CCT7 DGKA STXBP5 LACC1 SMC1A TTI1 FBLN1 DNAJA1 GMNN FEZ2 TRAM2 DIRAS1 CORO1C PMP22 TRIOBP CNDP2 BZW2 SLC25A36 SLC9B2 SMPD1 U2AF2 DTD1 S100A11 CRISPLD2 DNAJC15 KLF10 SIGMAR1 CTHRC1 PTGS1 NCAPD2 HADH SLIT2 FLNA MYO19 NIF3L1 KIF2C TKT ACKR3 CLIC3 MCM3 LAMB1 TCTN1 SNAI1 STARD4 STX3 CCNDBP1 JAK1 SH2B3 RIPK4 PARP3 RANGAP1 MCM5 ATP6V0E1 SERPINB7 ASF1B SPAG5 GMPS KIF20A SLC5A6 TMBIM1 CRYZ DOCK5 MGST1 HSPB6 MYH9 TMED2 BTG1 AP1S2 HSPD1 SERPINB1 SEMA5A KIF11 PRELP ZYX TMEM43 MXRA5 MAP1LC3B PRDX5 NQO1 SAT1 EDN1 RAB18 RAB7A SPOCD1 MMP3 EXOSC8 UCHL5 IFI27 FILIP1L COL3A1 RABGAP1 GRIK2 CANX NOP58 LOX TRIM25 TRA2B ABCC9 TOB1 SLC20A2 KCTD20 ACTC1 TRAK1 ABHD5 CDC37 RAB2A TUBB FKBP5 RBMX STOM NCLN HSPE1 EXOSC10 SRPRB RPA1 LMNB1 CD59 MOXD1 NUP62 PCOLCE2 LMO4 RANBP1 PRMT1 ANXA7 MSH2 LIMS2 MTCH1 UBE2E3 SEMA3C SPTBN1 FOS PSME2 PSMD14 XRCC6 MCFD2 SRP72 FIRRM SEC61A1 HNRNPL H4C3 C1orf198 SGCD ZBTB4 NPR3 GEM WDR4 CYB5R3 NDC1 CBX5 ITM2B TSC22D3 SWAP70 SCP2 RTL8C ATIC RFC3 MDH1 ADD3 WLS GDI2 GREM1 HMGA2 CCN2 SNX9 IRF6 CHMP2A HNRNPU ANXA1 NEK7 GCAT AKR1C3 FARSA POLR2L IGFBP6 JPT1 CFL2 MET ATP2A2 UBQLN1 CCN3 PHC3 LRRC15 NCEH1 BUB3 CDK4 SOCS5 C6orf62 YIPF5 WBP1L FBN1 HLA-C MFGE8 PRPS1 CD47 GSTM1 HECTD1 EXOSC2 SCD CNN1 PSME3 NCAPG2 PLAGL1 CD55 LPXN CYP1B1 CEP15 NPM1 SULF1 DEPDC1 CDH18 LHX9 PPIL1 GGH TSPAN5 PTGR1 ISG15 SF3A3 PTGS2 ACO2 SLC25A11 FANCG DKC1 EMC1 DNAJC9 EIF2S2 CRIP2 PAFAH1B3 MAT2A TNFRSF10D PHLDB2 MMP24OS ANXA6 SLC38A5 CCNI CLSPN CSRP1 ANP32E PDIA3 INHBA ERAP2 RPN1 MT1E PSRC1 TNFRSF11B CSTF2 HNRNPA2B1 KRT19 POLD2 SYT1 RCC1 IPO9 CST3 RAD18 CRABP2 PRRX1 CHRM2 TUBA1A KIF4A VAC14 SLC29A1 SERTAD2 CDK1 MCM7 C1QBP IMMT NAA15 RNF26 APLP2 KCNK6 TFRC SMPD4 FBL LMCD1 ACLY IFITM2 NEK6 TSPAN14 NUCLEOLIN UACA RAB11FIP5 HMBS GAS6 KPNA2 SMTN PTN CLTB BICD2 FOLR3 WNK1 BLCAP CRYAB SNRPD1 TRIB3 NCAPG FLNB SNRPE TMX1 NOP56 PRR16 HELLS SERPINF1 FXYD5 SNRPB MEF2A ZYG11B PDLIM1 PTEN FAM180A SOX11 CXXC5 CLEC3B GPX7 TPST2 CCNB1 ACTL6A PLPP1 HJURP LIMS1 COX7A1 GPNMB BPGM HMGB3 MAB21L1 NR4A1 TCF4 CRLF1 CDCA4 PLCD1 H2AZ1 SCUBE3 NEFM ANKRD1 ERCC6 MRPL47 MDH2 DPP4 KRTAP1-5 THBS1 FDFT1 MED24 PACSIN2 CYCS POLR2E GARS1 RPL5 ADGRL2 DBN1 EEF2 UBE2D3 MCM10 MSRB3 SECTM1 ECM1 DNMT1 HMOX1 STIL CCDC85B MMP14 LRRFIP2 ARID5B TMOD3 CERCAM FIS1 PEA15 MAD2L1 TRPV2 BNIP3L F2RL2 SGCG PGD PEBP1 NAPG VRK1 PREB SEPTIN11 MYL12B PRNP SERPING1 CTSK PSMD2 PTBP1 DDIAS CDCA2 CSNK1D AKR1C1 ACSL4 TGM2 SH3BP4 SLC35B1 LGMN PDCD1LG2 LDHA DLX1 ZFP36 CLDN11 COMP PTTG1 ARL4D NFE2L2 FBLN2 PES1 EZR TMEM167A GNB4 GNAI1 ZNF331 SERPINH1 UHRF1 NUP88 ISLR ATP2B1 NUDT21 WDR43 MYH10 ITPRID2 AURKA H2AC6 OAF RPS6KA2 UBE2C TMEM59 RGS3 GNG2 GPX1 PODXL GNL3 ACTN4 PRSS23 GSTO1 ELN HSPA5 TIMM13 NEDD9 FAT1 XG GALNT5 JUN CRELD2 SFRP1 AHNAK FLRT2 ARRDC3 SH3BGRL3 MICAL2 MFAP2 CTSL MARCKS ANPEP TRNP1 NGF PTX3 RAB3B CKAP2L CDC6 MRTO4 RTL10 METTL9 COL4A1 GRWD1 SMC4 RGS20 MEST STC2 CRAT CCDC124 FUS KIF22 PPP1R8 PLAC9 EMP1 KITLG KIF23 EGR1 HK1 METRNL MLLT11 ID1 CTSC PLIN2 SLC9D1 CDC27 TAF15 COPZ2 DKK1 DUSP3 ARL6IP5 RHOA IFI27L2 INPP5K RPP30 PSMC4 COXFA4 ERCC1 GLTP EIF5A AOPEP SRSF3 PIGT NUPR1 CHAF1B HEG1 TMSB15A WDR45 SCG5 HHIP SLIT3 TACC3 NDUFS5 PLCB4 ZWILCH HSD3B7 ANTXR1 PSMA4 MTHFD2 SELENOM GINM1 PCDH9 LIPA LGALS3 BASP1 AEBP1 FEN1 NAAA NUBP2 NIPAL3 GINS1 SRP54 EPAS1 DHX30 CAV2 HMGN1 MCM2 S100A4 FAM171B KIF18A HAPLN1 DCAF6 ALAS1 ENPP1 RRM2 HAS2 FARSB FGD4 CEMIP DAPK3 MID1 ACTG1 H2AX CEP55 DCAF13
Column: 439_2021_2347_MOESM7_ESM.xlsx-sheet-Supplementary_Table_S2_Single-cell_RNA_sequencing_de-regulated_genes; 439_2021_2347_MOESM7_ESM.xlsx-sheet-Unnamed_1
Caption: Supplementary file7 (XLSX 201 KB)

Genes (7): YRDC FLNA DMD PCDH19 MTMR8 MAST1 BRWD3
Column: 439_2021_2347_MOESM6_ESM.xlsx-Tabelle1-Unnamed_4
Caption: Supplementary file6 (XLSX 11 KB)

Paper: PMC8553732
